Source: Rummagene, which extracts columns of genes from supplementary tables. Genes are given as human symbols even where the study used another organism, and not in the table's order.

Genes (224): PTTG1 NAB1 CXCL13 ORMDL3 PTPN2 CD79A CHI3L2 FAM167A SERPINE2 MERTK DDIT4 UBE2E3 PCLAF WSB2 SLC7A5 BTLA DUSP6 MAGEH1 CD38 SELENON NAP1L4 AFF3 LIMS2 GK TBC1D4 SH2D1A CEBPA TM2D3 LBH LRRC1 ID3 SFXN1 GNG4 RAB37 PTPN11 KIAA1671 F2R H1-0 TRIM8 GFOD1 P2RX5 SCGB3A1 CTTN MAPK6 MBOAT1 FBLN7 GFI1 PTPN13 NR3C1 TOGARAM2 ZFP91 TMEM64 SRGN SLC29A1 HECW2 FABP5 PLCH2 LAG3 NDFIP2 SCD PRKCZ CXCR4 VOPP1 MYL6B RNF19A ATP6V1D AGMAT COL6A3 STX11 BCL6 ASCL2 FEN1 FKBP5 PHGDH CASP9 SIPA1L2 ERMP1 TJP2 ST8SIA1 HES6 IKZF3 FBXO33 NETO2 DCUN1D3 PPP2R5C PPP1CC ATP9A NMB MYH10 BIK ODC1 CLINT1 IGFBP4 SPSB1 THADA POMT1 FHL2 RFC5 FAAH2 TRIB1 TIGIT SH3TC1 AKAP13 PHACTR2 BCAT1 NUDT7 UBE2G1 RAB27A GAPDH PYHIN1 ACTN1 SLC25A46 IL6R ITM2A PDCD1 BATF GLCCI1 TSHR CXXC5 SLC9A9 CTLA4 IRAG2 SYT11 RILPL2 ZFPM1 KIFC1 RDH10 CAV1 CXCR5 SSH2 ARHGAP10 VWA5A CARHSP1 ANKRD55 POU2AF1 LAT CD200 IL2RB LHFPL2 EGR2 GRAMD2B NFATC1 RAB11FIP1 ACTA2 PFKFB3 PAQR4 KPNA2 SGPP2 LGMN RPL39L CDCA7 FAM110A IL21 LIMS1 ANKS1B SHISA2 IRF4 TSPAN5 GINS2 TENT5C RETREG1 ELAPOR1 HIF1A PPP1R16B CORO1B TRAF3IP2 CDT1 RYR1 ICA1 GPR19 SMPDL3A TRIM32 H2BC5 TRIB2 MAF ALDH5A1 P2RY11 JARID2 TNFRSF18 BCAS4 CCDC50 FAM43A TOX FHIP2A SRPK2 MAPKAPK3 MT1E SOCS1 NCALD IFNAR2 AIM2 RACGAP1 CDK5R1 PON2 MYO5A BAZ2B CDK6 INPP1 CEMIP2 TOX2 CBLB ASB2 MTUS1 LTA SIRPG SAT1 GADD45G HES4 PCNA MCM2 SGCE DUSP2 NUCB2 FYN TP53INP1 QPRT ICOS KCNK5 CPA5 ASAP1 SERTAD2 PTPN7 INSIG1 TIAM1
Column: mmc2.xlsx-H-_Gene_lists-Supplementary_Table_2H_Gene_lists_utilized_for_Gene_Set_Enrichment_Analysis_and_Signature_Module_Scores
Caption: viral-reactive CD4+ T cells from 53 subjects (Figures 1A, S2 A, and S2B and **Tables S2**)  Table S2. Single-Cell Sequencing Quality Controls and Subject-Specific Cell Numbers, Cluster Enriched Transcripts for 6 h Stimulation Condition, Differential Gene Expression Analysis Comparing SARS-CoV-2 Versus FLU-Reactive CD4+ T Cells, and Gene Lists Utilized for Gene Set Enrichment Analysis and Signature Module Scores, Related to Figures 2, 3, S2, and S3

Genes (428): PTTG1 SDF2L1 PLEK MT1E MSC IL10 TESC CST7 BATF CRTAM ZBP1 CX3CR1 ATMIN F2R PTCH1 FADS1 CLIC3 SLC35B2 PHLDB2 PHC2 APEX2 NPC1 LTB4R FGL2 MTSS1 SETBP1 CTDSP1 TRAK1 ARHGAP26 MAP2K2 MSN LGALS1 TFEB DOCK5 GAB3 CYC1 ITPRIPL1 HCFC2 SLC27A3 CTSW TMEM181 SNX11 RNF187 S1PR5 SIRT2 SRGN ZNF276 TNFRSF1A ABHD17C FEZ1 IFNG RASSF1 HLA-DMA ERMN GZMM SPON2 LAIR2 AKR1C3 KEAP1 PTPN22 B3GALT6 RRBP1 DNAJC21 ARAP2 TAPBPL AGTRAP CD320 PLOD1 APOBEC3D PRR5L MAD2L2 GPR141 LASP1 MT2A PTPN18 SPN ELF4 DNASE2 LYAR CCDC102A GSTP1 NHERF1 NCOA1 LAIR1 BICRAL CLIC1 ADRB2 MMAA PALLD SRRT RUSC1 RAB11FIP4 AGAP1 GSE1 GFI1 EXTL2 GALNT2 SLC25A20 TNFRSF1B CAV1 GATAD1 SLC25A29 LPCAT1 ADGRG1 FBXO6 RAB1B FOSL2 USP28 GZMB GNPTAB CNNM3 CAPNS1 CDK2AP2 FAM53B ADGRG5 ZNF365 FAF1 SSBP3 PSTPIP2 ADAM8 NPRL2 THEMIS2 SBK1 ABHD17A PLAAT3 TBKBP1 HENMT1 PLEKHF1 LLGL2 HOMER1 ASCL2 PTPRE CCND3 GPAA1 ABCB10 RRAS2 ASL PATL2 SLC25A4 IVD GALNT10 ABHD17B RHBDF2 SAP30 BHLHE40 HLA-DPB1 RAP1GAP2 AOAH ZNF699 ARHGAP25 LYST WSB2 TSPAN32 PON2 OSBPL5 FBXL6 IGF2R HLA-DRB5 SYTL2 SLCO4C1 FAM3C PIK3R3 ERBB2 EOMES SLC15A2 SLC2A8 RAP2A GZMA TTC16 GALNT1 GNG2 STRN CYTH4 CDC42EP3 MEGF9 APLP2 SLC20A1 CD300A DUSP22 TENT5A TPST2 PPM1L TSEN54 FASLG CD81 PTP4A2 ZNF683 H6PD GABARAPL1 CPT1A COLGALT2 ENC1 NKG7 UBE2Q1 ITGAM GLUL HLA-DPA1 DPY19L1 UAP1 TGFBR3 SASH3 PIK3AP1 APOBEC3C TOGARAM2 RAB27B SCYL2 TPP1 MAP2K3 TSPAN2 ZNF600 EPS8L1 TBC1D19 VCL PLEKHO2 KLRD1 OTUD7B ZEB2 SLAMF7 MYO6 TYROBP HOPX POFUT4 CTBP2 CHST12 PTPRM LILRB1 HCST GNLY PRR5 CCL5 JAZF1 KLF13 JAKMIP1 MAN1A1 DUS1L PREX1 POP7 MAST3 CST3 ACTN4 CD8A GEMIN7 RHEBL1 LTBP4 AGPAT4 TFDP2 C11orf21 ALKBH4 PYHIN1 GLB1L2 RPTOR ATG4D CALHM2 STK11IP SLC2A6 SAMD3 MYBL1 RIPK2 PTPRJ SMUG1 DTHD1 KIF21A MATK TTC38 STK39 PI4K2A ITGAL ENPP4 CD63 EIF4G3 DYRK1A PPP2R2B OASL APOBEC3G TESK1 MAP3K8 SERTAD3 CARNS1 LITAF PLEKHA2 DNAJC1 SERTAD1 FGR UBE2E3 PLEKHG3 SCD5 LEMD2 CYBA ANXA4 FAM228B SH3BP2 SLAMF6 AXIN1 DIP2A TRAPPC10 EFHD2 USP11 ID2 PRSS23 FBXW5 RAP1B COL6A2 PRKCB FNDC3B SPATA20 CXCL8 PTPN12 RAB37 B4GALT5 PPP1R14C METRN ZFYVE26 RAB27A IKBKG ALYREF MXRA7 MRPL10 SYT11 KIF15 FAM120C MCTP2 OGFRL1 NADK KIAA2013 TGFBR1 CD58 APOBEC3H ERV3-1 ARHGAP18 CD8B F8A1 C12orf75 GFOD1 CCL3 HAVCR2 PTGDR MAP4K5 KLRG1 TOX CTSD FHOD1 CCL4 FANCL KIF21B CISD3 SUSD1 ATP2B4 CDC16 SCCPDH LNPK OGN GTF3C1 LAG3 SH3BGRL3 ADAP1 FGFBP2 CCZ1B SLC30A4 CRIM1 EBP TBX21 GSAP ZBTB2 LYZ RHOC SYTL3 FLNA TSPOAP1 RNPEPL1 WIPI1 CORO1C PPP1R18 RGS3 RUNX3 PRKCE CD151 RALGDS ZBTB32 SESN2 PLXND1 TMCC3 GZMH CTSC IFIT2 SLC2A1 RPL39L PRDM1 PRF1 APMAP CMKLR1 ITGB2 RAB5IF RMND5A CEP78 MYO1G RAPGEF1 RGS9 CCDC112 CERCAM CCDC92 SYNE1 C1orf21 STX7 SH2D3C YPEL1 HDAC9 PGP PROK2 NFATC2 YIPF2 CAMK2N1 ARL15 ABI3 SLC15A4 SMKR1 SGPP1 TP53I11 NFATC3 SH3RF2 PAXX EPHX4 ARHGAP10 SNTB2 GK5 MTERF2 PAM CDCA4 MYO1F
Column: mmc2.xlsx-H-_Gene_lists-Unnamed_1

Genes (210): MICAL2 TRIM35 SOCS2 MYO1G S100A11 ANXA2 IL2RA DYNLL1 MRPL34 TBXAS1 FRY ZC3H12D ACAP1 B3GNT5 MAP3K4 CRIP1 XRCC3 MLF1 VCL ILK CLU RRP12 RNF166 CD58 MRPL41 ZNRF1 ARHGAP31 S100A6 ANO9 PHTF2 FURIN RAB11FIP5 MOB2 USP46 AP1G2 ZBTB7B ALOX5AP GPR15 SBF1 B4GALT5 MVP RORA HPGD NPDC1 PLEC MAF ATG2A SYNGR3 CTLA4 CCNG2 CSTPP1 DENND3 CORO2A AMY2B PTPN13 PPARG CRY1 DUS3L ACTN4 MCRS1 ISG15 GLUL MAPK11 KCNN4 OSBPL1A SOS1 TMEM273 FAM13A RORC AMPD2 HDAC10 PFKL NDUFB7 MOSPD2 CORO1B FAS FAM53B FRG1 ISYNA1 GNB2 S100A4 CKS2 CD109 BCAT2 LGALS3 FLNA LMF2 LMNA RELT AFDN FNBP1L SYNE3 GADD45GIP1 OGG1 TMSB10 TSPO FOXP3 LRP12 TOR1A PLP2 EZH2 ROGDI EVC2 ST6GALNAC2 PNKP IMP4 WIPI1 ANKS1B CRIP2 DGKA PFKFB3 RABAC1 CLDND1 RFXANK DZIP3 IL1R1 CAMTA1 SDC4 NIBAN1 STX1A PROK2 JAKMIP1 GNA15 FUT7 EPHB6 POLR2L PIDD1 FAM241A ADAM12 RNH1 LGALS1 TRAPPC5 EED SYT11 PER3 A1BG ZNF668 BAD DECR2 OPA3 CHN1 PSMD4 RAPH1 JAKMIP2 CDCA7 PDCD5 PLEKHG1 C2orf76 DUSP4 ELK3 WNT10A ZC2HC1A MCF2L2 ZFYVE28 SPSB1 CDC42BPB DSE TNFRSF9 GNRH1 NBEAL2 RCBTB2 LMO4 SSBP4 CPNE7 HRH4 MAN1B1 PLCD1 MAP1S INPP5F NDUFA13 METTL21A CAPG NR1D1 TBC1D4 CTSH ADPRH PLEKHF1 CTTNBP2NL ALDOC SPATS2L ARFGAP1 KIFC2 TSHZ2 DPM3 TYMP LPAR6 TM9SF1 GABBR1 PPP1R14B POLR3K NME6 KATNAL1 EMP3 SH3TC1 CCR6 TEC NEDD4L MYO18A SIGIRR SETD7 TRIM59 HLF JPT1 TTYH2 NPHP4 HK1 LENG8 RARG PHLDA1 VPS37C
Column: mmc2.xlsx-H-_Gene_lists-Unnamed_2

Genes (243): IL18BP ARL4A SOCS1 BST2 LATS2 ST8SIA4 LCP2 CAMK2D IFI6 IFNAR2 UBE2L6 ADAR LYSMD2 JAK2 NMI MX1 SPPL2A LAMP3 IP6K2 CD44 ST3GAL5 GZMA CDKN1A STAT2 SOD2 EPSTI1 LPAR6 IRF1 SLC25A28 LY6E GBP1 SUMO1 IFIT3 HLA-DQA2 CASP4 TRIM68 GBP2 PIM1 PSMB8 FGL2 IFNAR1 HLA-DPA1 GBP3 RBCK1 CD86 RIGI TDRD7 PML NFKBIA IFI27 NOD1 STAT4 RNASEL IFIT2 IFI44 PARP9 TRIM5 LAP3 TXNIP IL2RB RSAD2 PRKCD GBP4 IFI35 XAF1 AUTS2 CXCL10 CASP7 SECTM1 VAMP8 MOV10 NCOA7 CSF1 ZNFX1 IRF2 DHX58 CMPK2 TRIM21 CAMK2B JAK1 APOL6 CD74 CASP8 NAMPT MTHFD2 IL15RA GPR18 CMKLR1 UBA7 ARID5B CD47 CASP3 TRIM45 HLA-DRB5 IRF3 PIAS1 IFIH1 STAT3 HLA-DMA TRIM25 OAS1 CD274 IRF7 IL4R CD69 MVP ZBP1 IFITM1 DDX60 MYD88 B2M MX2 HLA-E TAPBP HIF1A TRIM46 SOCS3 TRIM3 SAMHD1 HLA-DQB2 TRIM26 IRF5 TENT5A PSMB10 EIF2AK2 RTP4 TRIM22 HLA-DQA1 PTPN1 TRIM35 PTPN11 IFITM3 VAMP5 TRIM14 TMEM140 PNP HLA-F GCH1 PARP12 PARP14 USP18 NCOA3 IRF8 IL10RA RIPK2 PSMB9 ELF1 PROCR IFI44L CCRL2 SLAMF7 OAS2 CD38 TNFAIP3 HLA-C HLA-DQB1 GMPR CFH ITGB7 PDE4B TYK2 NUP93 BTG1 HLA-DPB1 PELI1 ISG20 TOR1B RAPGEF6 PLSCR1 RIPK1 SP100 TRIM34 PFKP SP110 LGALS3BP IRF4 WARS1 CNP SELL PSME1 IFIT1 CAMK2G ISG15 FAS XCL1 IFNGR1 PTPN2 IFI30 CIITA IFNGR2 TRIM62 UPP1 SAMD9L CD40 PNPT1 RNF31 NFKB1 HLA-DRA IFNG ABCE1 PSMA3 TRIM2 IRF9 EGR1 OGFR TRIM8 ICAM1 TRAFD1 STAT1 ISOC1 PTPN6 CASP1 NCAM1 HLA-DRB1 SRI TAP1 IFITM2 MT2A PSMB2 NLRC5 TNFSF10 CXCL11 GBP5 RNF213 P2RY14 CCL5 SAMD9 HLA-G CXCL9 HERC6 PSME2 TRIM31 BPGM TRIM38 NUB1 OAS3 HLA-B HLA-A SELP IL7 EIF4E3 IL15 OASL
Column: mmc2.xlsx-H-_Gene_lists-Unnamed_3

Genes (216): NCF4 TTYH3 TOGARAM2 CENPW CCR1 CCNB2 PDE4A KIF15 IL2RB SRGAP3 TNFRSF9 AKIP1 CTTNBP2NL STAC HDAC9 HIP1 OLFM2 ATP1A3 VANGL1 MACC1 POLQ NEK2 TOR4A FANK1 PTMS SGMS1 COL9A2 HLA-DMB SKA1 IL1R2 FAM124B SPATS2L CHST7 IL7 MELK DTL MYL6B SH3RF2 DUSP10 BASP1 SDC4 XYLB CTLA4 HACD1 MND1 PLEKHG1 PCLAF OGN CDK14 MCM4 SPSB1 EVA1B CDC45 GINS2 GTSE1 CKAP2L RRM2 SELPLG UCK2 NUSAP1 ANKS1B UBE2C KNL1 CDT1 CENPF HLA-DMA BFSP2 CEP128 CSF1 CCR10 IRAK3 CENPA FAM174B TPX2 PRR11 PAQR4 ZC3H12C LMCD1 TNFRSF8 HOXB7 HLA-DRA HMOX1 EEF1A2 SAPCD2 HLA-DPB1 DEPDC1B TRIB1 CD70 SLC35E4 CPNE2 CHRNA6 LAIR2 CDHR3 HLA-DPA1 CEND1 SLC25A35 AURKA NCAPG BATF NEIL3 PSD3 NINJ2 ANKRD33B EXO1 ZBTB32 IL12A LRRC2 SLCO4A1 VDR CDC20 FUT7 HLA-DRB5 HJURP TROAP CDCA2 ADPRH MKI67 ATP1B1 ACTG2 STX11 FAIM2 CD101 MCM10 STAM DCP1B GPR19 PRDM1 TSHR HLA-DQA2 SLC29A1 SLC1A5 RYR1 CCR8 PBK AURKB TOX ETV7 HLA-DQB1 ACTA2 LAYN BUB1B CD74 GPR55 DLGAP5 LRRC32 DOK2 CDC25A H2BC9 TENT5C CLSPN SPC24 H2BC13 GEM JAKMIP1 PNMA5 SLC1A4 DEXI RAB31 KHDC1 CDCA5 HLA-DQA1 CDKN2A PMCH MPST SLC1A1 TGFB1I1 BIRC5 NTNG2 TK1 CENPM F5 HLA-DRB1 DSCC1 BUB1 VAV3 CEP55 ASF1B STX1A CIITA CCRL2 HLA-DQB2 RAD51 HLA-DOA RASGRP4 DUSP4 SLC2A8 DOCK6 KIF23 KIF4A MYOF IL10 PLS3 AHRR UTS2 FOXP3 PIK3R3 ASPM STRIP2 SRGAP2 PTTG1 MEOX1 MGST2 HPGD SCG5 CENPE GFRA2 OAS1 NIBAN1 TNFRSF1B FLVCR2 CD80 SKA3 KIFC1 ENTPD1 H3C10 CTNNAL1
Column: mmc2.xlsx-H-_Gene_lists-Unnamed_4

Genes (197): POLA1 ANLN CKS1B ESPL1 RAD51AP1 DSCC1 PASK KNTC1 ADAP1 GTSE1 TCF19 KIF15 TYMS SMC2 CCDC34 KIF20B H1-1 H4C2 NDC80 MCM4 RNASEH2B H2AX CDC25C WDR76 ARHGAP11A CDK2 H2AC15 CCNF KIF22 KIF18A TPX2 H1-5 NEIL3 SHCBP1 PHF19 CDC6 SPAG5 RFC2 RFWD3 CDKN2C TOP2A CASP3 TACC3 CENPL BRCA2 ASNS IFI30 H2BC14 MCM10 RBBP8 TRIP13 SLBP CENPK AURKA KNL1 PLP2 CHAF1A ECT2 H2AC4 WDHD1 E2F3 CKS2 H2AC25 CHAF1B FANCI CCNE1 SLC43A3 EXO1 CENPN CENPE FBXO5 ESCO2 ALMS1 CDCA2 AURKB DCK DTL HMGB2 CDKN3 CCNA2 GMNN CENPH CEP55 CKAP2 ASPM ATAD5 H3C1 SGO2 NCAPD2 CDCA5 WEE1 RAD54B SPC25 H4C8 CDCA3 KIF20A SCYL3 CLSPN PRC1 H4C4 PRIM2 NUSAP1 MELK H4C6 HMMR BRIP1 POLQ ATP13A3 H4C16 CCNB1 NCAPG2 H2AZ1 EME1 DSN1 KIF23 MKI67 H4C9 CCNB2 FANCB PLK4 RAD51 EZH2 KIF14 DNA2 KIF2C CENPM GINS1 STMN1 POLE GPSM2 MBNL3 RNPEP MCM6 SPC24 DHFR DBF4 HMGN2 DLGAP5 OIP5 SGO1 BUB1 BIRC5 RRM2 ARHGAP19 NUF2 FIGNL1 MYB BUB1B RAB18 TUBE1 ZWILCH STIL H2BC3 BARD1 PLK1 BRCA1 MASTL E2F1 UBE2C LMNB1 RAD54L CENPA NEK2 INCENP CCNE2 TRIM59 CDCA8 H2BC9 MAD2L1 HMGB3 CENPF PRR11 ERCC6L LANCL2 NSL1 CDC20 H4C3 NSD2 RRM1 KIF11 NCAPG PBK STK39 FOXM1 TTK TK1 NCAPH CENPP GEN1 ZC3HAV1 LIG1 CKAP2L DUT ATP5IF1 HAVCR2 FANCD2 ASF1B
Column: mmc2.xlsx-H-_Gene_lists-Unnamed_5

Genes (125): TSGA10 CDC14B PTGR2 APOBEC3C AKR1C4 PABPC3 ZFYVE9 CFAP44 ROM1 FCRL6 CTSL ID3 ALOX5AP SPART MAN1C1 VSIG1 ZNF844 DRC2 IL17RE MAP2K6 NBL1 CASP10 CCR8 TNFRSF1B ATP10A PLEKHG3 LYG2 TXNIP AHSP TMEM8B TTYH2 GIMAP5 ABCB1 CD27 TEKTIP1 BACH2 ASB2 GAPDH GAMT IL2 VIPR1 JAKMIP2 RNF144A SAT1 ZBTB32 ICOS DLEC1 TNFRSF18 DUSP4 ZFP3 CLIC5 TYMP CD177 GIMAP4 MYOT AOAH GLUL GIMAP1-GIMAP5 TMEM71 CPNE7 ZFP69 CD40LG CEBPD TRAT1 MAP2K3 MAPRE3 S1PR1 KIR3DL1 IL21 KLRB1 LAIR2 GPA33 RWDD2A ANK3 TNFRSF9 EPHA1 VDR ITGA1 TMIGD2 DAPK2 SDC4 DHRS3 LAYN SYTL2 ALPK1 CCR7 KIAA1671 THEMIS BEX3 CHD7 TXK SLC4A10 PTGER2 F2RL1 CXorf58 ZCWPW2 ZNF605 ANXA1 SORBS3 GAB3 HVCN1 TC2N CXCR6 CCL22 NAMPT MYOM2 PTPN13 TNNT3 IGFBP4 KIR3DL2 MYBL1 ENTPD1 IL1R2 ZBTB16 TNFRSF4 GIMAP8 BATF MGAT4A GPR171 CST7 GCNT1 CXCR4 ELOVL6 COX5A TGFBI
Column: mmc2.xlsx-H-_Gene_lists-Unnamed_6

Genes (1933): IFI35 LSM2 LY75 LETM1 ATAD1 PGAP1 SH3BGRL3 TKT NFKBIZ MAT2A RAB11A TAF1D SC5D MDM4 SLA PARN SEC11C LTA4H S100A10 RNF19A RNGTT TMEM33 DNAJB14 HTATSF1 LBR PIM3 MANEA SLC1A5 ZDHHC20 F5 ABCE1 ECE1 CORO1B UNG ORMDL2 TSHZ2 MAN2A1 RPA3 TNF CD27 IARS2 NUCKS1 ATP2B1 IFI44L GLG1 RPL39 NFATC2 LRBA SLC16A1 OASL DHRS13 NSD1 PTPN7 DYNC1H1 IFNGR1 EID1 HERPUD1 TACC1 HPGD HSPE1 EEF2 TRMT1 ATP6V0E1 PHACTR2 ENO1 IL1R1 AHCY IKBIP LAT MSN DOCK10 BNIP3 MEOX1 RPS6KA5 NDUFV2 TAP1 DRC9 AGK RPL37 DCTN4 USP48 SLC35F2 CDK6 KLRG1 OS9 CYP51A1 SPEN CRTAM CCDC85B LRRFIP2 RPN1 CDC45 PIGH ZNF683 SLC7A5 TUBB4B RNF115 RIN3 BHLHE40 CAMK4 LAX1 HSPA5 MAD2L1 VPS13C SREBF2 ICE1 CHD7 SAMSN1 PRKDC TNFSF8 CLN5 PIM1 EMC1 CREM FTH1 RAB11FIP1 ZMPSTE24 ATP6AP2 TECR RUNX1 ACSL4 GCN1 CHPF2 SURF4 CNIH4 FXYD5 AUP1 GPR137B ERLIN2 INO80D COPA TRPV2 PGM2L1 NSUN2 SLC29A1 GZMA GBP1 ELOB RNF121 MAST4 SCFD1 ZFYVE27 CENPU NDC1 SELENOS B4GALT1 COX7A2L LGALS3 HSP90AB1 CERS5 GCHFR ZFAND5 TNFRSF4 NELL2 CTLA4 TBC1D4 NME1 PSMA5 MYL6 GADD45B DIP2B SON CLCN3 SAMHD1 PTRH2 PRDM1 NUS1 SEMA4D CYB5R1 GZMM HNRNPU UCP2 BLVRA PRPF3 HMGN2 KCNN4 PERP GPR171 POGZ PPP4R3B CAPN2 GAPDH TCF12 IFIT1 FANK1 APOL2 PFDN4 TBC1D10C GRK6 HLA-A GINM1 ARB2A MORC3 LMBR1 CTSW TCIRG1 TTF2 GBF1 LPP FOSB KAT2B LDHB RPL6 ZC3H8 TTN EIF3L STIP1 JMJD1C ARPC2 PTDSS1 RPS15A MCM5 UPP1 ARID2 OSBPL3 RLF EIF1AX LYST IFI27 CD7 PRDX4 GPR65 ERCC6L2 PGRMC1 TPT1 HLA-E RTKN2 SLC1A4 ZDHHC5 SND1 WDR44 OAS2 SLC39A7 RNF213 MFSD8 CTSB HVCN1 TUBA1A ZNF428 CLPTM1 PPP6R3 DIPK1A GPR155 PTTG1IP TNFRSF18 PUM3 ABI3 ZFP36L1 UBE2L6 SLC38A5 GMFG PRMT3 MYSM1 MLEC NSD3 TMEM109 BOD1L1 STAG1 GIMAP7 ACSL6 SOD1 GNLY ZBTB40 TOR1AIP2 GPCPD1 ALG14 TMSB10 ZNF292 PPP1R16B PDE4B WDFY1 ABHD2 TUBG1 TMEM106C HSPA1A DHX9 BCAP31 AGL YBX1 IL21 MYCBP2 DUSP5 RPL30 FCGR3A RPS6 PPA1 CTPS1 RPS10 DNAJB11 SEPTIN6 CRY1 DOCK8 CCDC88B WARS1 NUP205 SERBP1 TCERG1 PSMA6 GPAA1 CLEC2B VSIR SUSD3 TBCK KDM2A SDF2 IL15RA IL32 MATR3 NAGA NUCLEOLIN UBE2F RPL29 RAP1A TK1 ITFG2 SAMD9 MGAT4A PNN NCF4 GCNT1 PRPF8 GSTK1 NKTR C5orf15 CCL20 HLA-DQA1 ELAC2 DHFR ZDHHC17 IL6R PHEX GIMAP4 PPP1R15A STAT2 NAT10 HSPH1 LIMS1 IL2RB YME1L1 CALR TRAF1 PHF11 POP7 ARL1 PPP1CC PLAAT4 PYHIN1 FLT3LG NDUFS3 CKS1B WDR36 TIMMDC1 ERCC1 EIF3M FMNL1 PCSK7 MRPL3 PAM ANKHD1 RPL32 NFE2L3 ANP32E TRAF3IP3 TENT5C TPM4 LONP2 TET2 PTPRCAP CSGALNACT1 LAIR2 S100A6 RPL10A IL2RG TRIM22 RALGAPA1 EBI3 RHOH CEPT1 MBOAT7 CLASP2 TNIK HLA-DPA1 ACAP2 CCT6A CD99 CAMK2D PPP2R5C TXNDC15 H2AZ1 PSMB7 IFITM2 GPR107 CMPK2 SLC6A6 TM9SF1 RPL17 H1-4 TNFRSF9 WNK1 CNST SELL GFM1 RTN4 ANKH RORC UFL1 BBLN HLA-F GALNT7 GNA15 HMGB1 LPAR2 TMEM205 LNPEP PREPL ZMYM2 ZC3H12D HSPA13 RPS25 ABCB7 GPR132 ZBTB43 SLC5A6 IMPDH2 CRIP1 LRRC32 ITPR2 PELI1 TSPAN2 CISH IL3 AOAH EP300 DYNLT1 TMEM167B CD79B TMEM59 LMAN2 TOR1AIP1 TMEM165 LAPTM5 EIF4B CMC1 DENND1B MYC NOC3L STAT5A LRRC61 UBE2E3 DDX10 CLIC1 AVL9 DBI SSR1 LCP2 MON2 LSM4 TRIB3 VDAC1 TUBA1B MR1 DGLUCY ABLIM1 SQSTM1 MYO1E MDH2 SMC3 MAGT1 SFT2D2 ZEB2 MED17 CNN2 ATP13A3 HNRNPLL BLTP2 GLRX KDM5B TAGAP SUCO ITM2C PDIA3 ASH1L STK17B JUN FEN1 CALM3 S100A4 CAMTA2 USP18 TUFM GPR183 CD300A TMED5 ITM2B PLAC8 IGFBP4 EDEM2 BCL2L11 CDK2AP2 RPN2 NFATC3 RRM2 SERF2 EMC10 HMGCR SEC63 CD59 PIM2 NINJ2 SNRPB CAPN7 VIM TM2D2 ATP6V0A1 CD8A ARHGAP15 SMIM11 ZWINT DHCR7 HEXB HECTD1 CDC50A PSENEN SPCS2 ZBED2 TM9SF2 HERC1 NRROS LAPTM4A SLC25A3 IGFLR1 LEMD3 GBA1 SMC2 SPTAN1 MYO5A PPP1R18 TMBIM1 WNT10A AHI1 RPS5 ABHD18 DNAJC3 DDX3Y THEMIS CD52 NAA15 FLNA IL10RB SMS EXOG MT-ATP8 RPL19 BID TNFRSF14 SLC71A1 CCDC141 TREX1 UBA6 METTL17 MAPKAPK3 STAMBPL1 PIEZO1 PKN2 TM9SF4 KPNA2 C12orf75 POLR2H TVP23B C1QBP CCL1 JAK2 ADGRG1 GPATCH2L CD6 PABPC1 OSTC PGK1 PRR5L SNX13 SFT2D1 RHBDD3 SAR1B SLC16A7 CD151 DDX17 TOMM20 NDUFB2 PHF6 PTPN22 DUSP4 LAP3 ZNF267 FOXN3 TESPA1 MT-ND3 ZNF706 CYB561D2 FAS TRAF3 ACAP1 RPL14 FTL P4HA2 CEP350 RPL10 NSF OCIAD1 CHCHD10 FYN RARG CPD FBXW11 SIT1 CD28 CISD3 SLC39A14 HELB VPS13B PRNP BTAF1 ANKRD12 TGFBR3 PBX4 VASP RANBP1 BCL7C TGFBR2 AGPAT5 GOLGA7 PSMB8 PRP4K RPL28 DTYMK HNRNPA1 SPTBN1 TMED9 CTSS ADK EVL PSMA1 SOAT1 CST7 ANKLE2 LY6E IL12RB1 SRM IL2 DPP4 ESYT1 RPLP2 SAMD9L EOMES ATP2A2 RPL34 PLSCR1 ANKRD36 MAGEH1 RAB33A NPC1 ALDOA SLC75A1 APOL1 FRMD4B SSR4 CHD2 PCMT1 PDE4D MCM7 IDS GGCT PCNA TUT7 IFITM3 SLC43A3 OXSR1 INPP5D KIAA0040 SPAG9 RNF13 FOXP1 TNIP1 ZFP36L2 MAN2B1 TRAM1 P4HB MYH9 HLA-DPB1 S100A11 HNRNPAB SLC38A2 CD5 OAS3 SCARB2 LRRFIP1 RGS3 CD53 NPEPPS DCPS CD226 ATP5MC3 LILRB1 CDC6 IFNAR1 ADAP1 POLR2J3 SLC30A6 CERS2 IKZF1 RPL22 SELENOF ZC3H11A FURIN RPL18A CD200 HLA-DMA PTPRC UBR5 KDELR1 EEF1A1 RPLP1 GPX1 PCBP1 CD38 BIRC6 STAT4 KIF3B AFF1 TBC1D5 EIF4EBP1 STK4 EP400 PCM1 IRF4 SP100 CLDND1 TUBA4A IL4I1 DERL1 ANO6 OAS1 NHERF1 TUT4 SOCS1 RAPGEF6 ZNF37A NCR3 SMG7 VEZT ACP2 SYTL2 RIF1 DNAJB12 IRF8 CLEC2D SMPD1 IER3 DUT KCNA3 MANF INPP4B HBEGF MPDU1 RPS28 PRPF38B UBXN4 GNPTAB ARID4A GOLGA4 B3GNT2 CD320 HACD1 ARPC1B TRAT1 EHMT1 CCND2 SLC25A17 ATP1B1 LMTK2 PSMA7 BAX PRKCSH SOCS3 DICER1 TPP1 TIMM13 NRDC LGALS1 FKBP1A SUSD6 LARP4 LCP1 FEZ1 NCOA3 CD247 RPL11 GNPTG GLUD1 RPL41 ECPAS EMC3 PTPN11 CHURC1 SLC7A6 IL4R CIAO2B CASP1 GM2A LDHA PDIA6 SUMF2 BCL2L1 IL2RA BAK1 RASGRP1 ACOT9 PDCD4 NPC2 GZMB IVNS1ABP RASA2 SNRNP200 XBP1 FTSJ3 RPS12 IPO7 VMP1 CYBC1 SLC9A8 ANKRD10 POLR2B FOS LMNA RPL12 TCTN3 FHIP2A CABIN1 IFI16 SPSB3 TMEM222 HYOU1 MIA2 CD58 SMC5 SELPLG HACD2 ATP5F1E IFRD1 SEC11A NFKB1 CDT1 RELCH BLTP1 ST8SIA4 CD72 TMBIM6 RILPL2 ARL6IP6 EEF1B2 SAMD8 MSMO1 BTLA PIGG NANS TRIM16 RFTN1 GPHN PAG1 JKAMP LEF1 ERAP2 PARP14 DRAP1 CCDC28B AHNAK NAA25 B2M ATP5MC2 TMX2 TEX264 RNASET2 ERGIC3 NUDT4 SCAMP3 MZB1 TCF7 RESF1 SYNE3 SNX10 RBM39 ITGB7 SLC61A1 RAB3GAP2 CANX DUSP10 NAA16 RETREG3 ZFP36 TMED4 ALDOC VDR PFN1 SELENOT SCAMP2 TXNRD1 NDUFA13 TM7SF3 CMTM6 POFUT1 TMSB4X RPL9 IGF2R TNRC6B CCNL2 SEC62 PSMD14 DENND2D SLC7A1 BIN1 TAPBPL AGA TMEM50A XCL1 CTSD ALOX5AP PMAIP1 PLAA C1orf21 MRPL17 ARL6IP5 HLA-DRB5 PTPN1 ITK EED SELENOI KANSL1 RPS23 ATP1A1 TOMM7 YWHAE CDKN1A FRYL HCST ARHGAP4 GANAB MTREX SMC1A NCSTN TBL2 CADM1 GZMH RPLP0 B3GAT3 FBLN7 ITGA4 SLC25A38 MCM3 IL18R1 LIM2 ADPGK DDOST EFHD2 EMP3 NEDD9 CELF1 ADAM15 XPO5 FABP5 CEP15 GPHRA H2AZ2 CHST12 ABCD4 P4HA1 INSIG1 CEP83 MCOLN2 TP53BP1 KIAA0319L PNKP TMX3 FDPS SESN3 PTGER4 WIPF1 CTSC TIMM17A PSMB2 PLAUR DGUOK PSME2 SPOCK2 DNAJB1 ARHGEF3 CD3G CPM COMT ZNF644 RFT1 MESD MX1 PTPN4 ERP29 SPG11 OSM COG5 LMF2 SDC4 SLC38A1 SLC39A1 DGKZ MYDGF ALG1 MYO1G ACOT7 COMTD1 ATP2C1 NUFIP2 PSMA3 AKAP9 SLC39A10 LIF EGR2 ERAP1 PARP9 PHLDA2 SYTL3 YWHAH SLAMF1 USP15 MX2 C1GALT1C1 MSI2 TOMM5 GPX4 CKS2 POLR2L MT2A ADAR GALM TXN RMDN3 SERINC3 SEPTIN7 NR3C1 TMEM39A CSF2 STAM RPS24 PLEC ZNF638 ERO1A DESI1 CD2 TLN1 STAT3 HBS1L GK SLC4A7 DDX21 NR4A1 KLHDC7B CDS2 TMEM14C NSMCE1 JAML LTN1 ASAH1 ATP6AP1 PFKP SHISA5 SLC38A10 BTG3 ICAM2 CRELD2 PLOD3 CAPG FLOT1 RBM6 TNFSF14 TMEM87B RPS18 ELOVL5 IARS1 GPRIN3 ALG8 FBXO6 OGT CMTM7 MCM4 NTRK1 DHDDS NFAT5 ARL6IP1 CD74 IFITM1 RRBP1 CNIH1 UXS1 PPP1R15B GLA ZFC3H1 CD44 CD3E CSF1 POU2F2 DGKE STRAP ARL3 KIDINS220 MCUB ARID5A YIPF6 TMA7 RPS7 BCL2A1 FNDC9 TOR1B SPTLC1 FUT7 SLC11A2 CCL3 SPTLC2 BSG DHRS3 SDF4 ANKRD11 RANBP2 TAOK1 CCR10 ACSL3 TMEM131 RGS16 LAYN REV3L TGOLN2 EDEM3 CWC25 LYSMD2 NOTCH2 GNS BTG2 RAB3GAP1 IKBKE TMX1 M6PR HEXA NOP16 SPN SHMT2 PSMB5 FUT8 HERC5 VIRMA GIMAP5 IL10RA NPM3 HSP90AA1 TNFSF10 GBP5 GPSM3 CSTB GON4L XPO4 VCP STAT1 SLCO4A1 FAM91A1 AKAP13 PIAS1 TMED10 RPL4 IKZF4 ERGIC2 MAP4 EOGT FLVCR2 DNAJC10 CD3D DUSP1 RPL5 HIBCH RRP12 HSD17B12 NCOA2 NAP1L1 TRA2A HSPA9 IL27RA LIPA RPSA PSAT1 CD40LG RPS8 ARHGDIA LAMP3 NFKBIA PSAP PAICS DIPK2A SYS1 RPS13 CD47 PNRC1 SRPRA MT-ND2 HELZ2 SLC37A3 HOPX CD82 GYPC TXNDC11 CALCOCO2 ERP44 TMC6 RPS6KA1 POLR2K XIRP1 SLC33A1 CD48 POLR1A EBP C1GALT1 CNBP MICAL2 MARCHF6 LDLRAD4 IFI27L2 ADRM1 COX6A1 TMEM208 ID3 NKG7 ATF5 RPS27A CXCR4 HLA-C LAG3 CCT2 APLP2 TBX21 NOMO2 GOLGA8B PMVK ATOX1 GLRX3 UGP2 HSPB1 HSPD1 ATF6 TMEM123 DEGS1 LMAN1 SELENOK RPL7A SF3B1 DDX3X CEP95 DUSP2 TCOF1 ADORA2A RPL13 RPL7 NUCB1 PARP10 PTPN6 IQGAP1 NFKB2 MINPP1 JUNB ELP2 MDFIC EXOC2 ATP2B4 DOK2 TSEN54 POMP MRPL32 ACADVL ACIN1 RAN CDC14A PRKAR1B TUBB TCF25 PSTPIP1 HLA-B CXCR6 ADAM17 TMEM179B ACP5 SLC12A6 OCIAD2 SAMD3 TNFRSF8 CD70 ADTRP SACS NOP14 DSTN XCL2 NIPBL TNIP3 PPDPF HSD11B1 CYTIP RPS26 EAF1 REX1BD REL TRIP12 TM9SF3 CELF2 RPL8 SLC25A6 PDIA4 PIGK PRR4 SEC61A1 EMC7 PLP2 RPL21 MACF1 WDR43 TMEM87A ABHD14B CD96 RBM17 NOC2L SCAP SREK1 TYMS NFKBID NME3 SETX RPTOR ANKRD44 NDFIP2 NOLC1 TAPBP RCE1 FOXP3 PCED1B NBAS GINS2 PRSS23 GNG4 CYP20A1 SOD2 HMGA1 NFE2L1 DNAJB9 LMO4 CSRNP1 DDRGK1 ETV7 ITGB2 ACTN4 GLB1 TMPRSS3 GOLT1B NDUFB9 CCL5 FAM162A DPP7 PHTF2 PTMS TNFRSF25 NDUFC2 SAR1A MT-CYB BMERB1 TGIF1 RAC2 SFXN1 THOC1 TMEM273 ISG15 APC CORO1A CNOT4 RPS19 RSRP1 PDE4A PSMD13 STT3A PTTG1 NUP188 IRF1 EPRS1 PPM1K PLEK FGFBP2 ILF3 TRPM7 NUP214 VPS13A ARAP2 SERINC1 KMT2C APBB1IP DHRS7 PICALM ORC5 EEF1G MT-ND5 RPS16 RHOB MTSS1 CALM1 TIGIT HIP1 PRDX3 ERC1 TCP1 SCAF8 IFI44 BLTP3B SPCS3 DIAPH1 LMBRD1 GMDS MT-ATP6 BACH1 XRN1 JUND CLSPN ITFG1 RPS9 BATF LTB APMAP TASP1 IL21R NT5C3A STING1 JPT1 HTATIP2 NAAA NEMF MIA3 MDN1 ARHGEF7 POLR3GL SATB1 LGMN TNFRSF1B ABHD16A FUS ZRANB2 POU2AF1 UTP20 RGS10 CLSTN1 PRDX2 IFIT3 UGGT1 RAMP1 DERL2 SCCPDH NUP58 UCHL3 AQR ALG5 SRGN CTSA TNFSF11 MAL SLAMF7 CISD2 XPO1 MIIP IL16 ALG2 DPAGT1 HADHA ANXA2 SPAST ANXA5 GTF3C1 RHOC MCFD2 AP3B1 SFI1 DPYD UBXN7 HEATR1 LAMP1 TOR1A LCK CYB5A CCR7 RCN2 ZC3HAV1 CXCR3 SLC30A7 CHMP5 RPS3A IKZF2 CYC1 ARID5B F2R IFI6 ICAM1 PDCD1 USP34 ICOS MT-CO2 DNAJC1 HMGN3 NABP2 CD37 SLC3A2 MT-ND1 TTC39C USP47 ZNFX1 SQLE MCM6 EIF3A NUP107 PPP1R2 SDF2L1 LRPAP1 TMEM43 ANXA1 CKLF PSMC2 RPL13A REEP5 RCN1 ICAM3 CAND1 ARHGAP25 LGALS9 CCR6 MCM2 RASGEF1A BUD23 PSMD1 GIGYF2 SLC2A1 TMEM41B TMCO1 S1PR5 GBP2 LAMTOR4 SSR2 FAF2 EML2 NR4A3 G3BP2 BCAP29 ITGB1 NUDT9 KLRB1 DDX60 TMEM131L ADGRG5 RSAD2 FASLG GRAP2 SERPINB6 PTP4A3 CD63 SPINT2 SLC2A3 MVP STIM1 CD69 RER1 SPON2 ABHD3 RPS14 OGA PSEN1 COX5A ZBTB32 ATP5PF CCDC86 TFRC HMGXB3 ANTXR2 PRRC2C TYW1 LDLR MACO1 CSK HERC6 RPL26 MT-ND6 KTN1 SMG1 PPT1 CALU HAVCR2 HELLS MAN1A2 IL7R RPL22L1 DCTPP1 CCT5 SLC25A5 CLTC UNC119 STMN1 PGAM1 APOL6 KLRD1 CARD16 FKBP2 CHD8 CTSL IL23A PSMD11 OLA1 MDM2 SRD5A3 RGCC POLR3K SRPRB PHLDA1 TRAP1 NAMPT CCR5 GPR141 NOP56 ACSL5 AKAP11 TNFRSF10A OSTM1 YWHAQ PSMB6 RDH11 CCL4 FNDC3A ARGLU1 NDFIP1 KLF6 SYVN1 MAFF SLC39A6 CCR8 RBM5 PBXIP1 POGLUT1 ATP1B3 SSR3 CCDC47 MBTPS1 ACTN1 NPDC1 CHST11 PTGER2 ERLIN1 GLIPR1 ADIPOR2 NPTN HSP90B1 ADAM10 RIGI RAP1B COTL1 IPO5 FUBP1 MAF CD164 NR4A2 MYL12A GOLGB1 SNX14 BAZ1A BMS1 CD4 IFNG POLR2A ADGRE1 CENPM LSG1 TOP1 OPA1 NCLN TTC14 REV1 RTN3 RPS4X SLC35B1 RPL35A PAXX RPS21 CEMIP2 BCLAF1 MFSD1 GRINA CDK4 AQP3 MT-CO1 ASCC3 RDX TMEM135 RPS27 LAMP2 RPS4Y1 PJA2 SYT11 IL1R2 SHFL SMCHD1 DEK ID2 PDCD6IP ISG20 DDIT4 TIMP1 TMED3 ITGAL EML4 LRRC8C NECAP1 RBM25 BTN2A1 PARK7 KRTCAP2 TPR ACAT2 EBNA1BP2 CCND1 CLIP1 MT-ND4L DOK5 CD80 UBE4A PCLAF SLC27A2 TSPAN14 DAD1 SLC16A3 HMGCS1 MYL6B TIAM1 MKLN1 MBNL1 USP12 UBR1 MCUR1 G0S2 GGA1 HLA-DQB1 EIF4G1 TTC17 GTF3A TMEM161A BZW2 AP1G1 CAVIN3 CLASP1 CYSLTR1 ZC2HC1A CD46 UPF2 CYBA EIF2AK2 OST4 P2RY10 DCUN1D5 MAD1L1 ARL8B ANXA11 LEPROT BPTF TMEM63A LPIN1 MRPS34 SLC28A3 KDELR2 MATK IL6ST GIMAP1 ZC3H12A CD83 ETFB MAP2K3 BACH2 KMT2E APOBEC3G OSTF1 SPCS1 ARMH1 MT-CO3 NCALD DCP2 CUTA CHID1 ELOVL1 UCP3 IDH2 SYNGR2 TRABD2A PNPT1 IRF7 COPB1 TNFAIP8 CXCL13 C6orf89 TMEM209 DOCK2 TNFAIP3 SOCS2 RGS1 CBLB ATP13A1 CCNT2 AIMP2 STX3 SEC14L1 BST2 HAPLN3 DDHD1 OPTN JAK3 HSPA1B THOC2 VCL ENTPD1 TM2D3 ORC6 GRAMD1A TYMP PSMA4 NEK6 NEU1 ADAM19 EXOC4 TMEM35B ZNF236 MYBL1 ATRX MTDH TRIM25 MCTP2 YIPF5 TMC8 LRPPRC IL12RB2 EZR TMEM50B RPL27A SSH1 SLC30A5 EPSTI1 SEL1L RBPJ CCND3 GLS SAT1 LTA HAX1 CCNL1 TMUB2 SP110 SLC20A1 NIBAN1 IGSF8 LITAF NCOR1 DENND4A PPIB RORA RPL3 UBE2T BDP1 PRF1 CD274 MT-ND4 CDK12 ASF1B CHAC1 ATG3 SNRPD1 UBE2C CCR4 SSH2 SPPL2A UBR4 RPS3 LBH BTG1 HM13 KDSR SPG7 SYNE2 RFC4 TOX CASP8 WSB1 VTI1A KDM5C RNF149 SARAF ANKRD36C SIAH2 ATP6V0B NMB ETNK1 PIK3R5 SERPINB1 TXNDC12 IMMT HUWE1 ALG3 PHB2 ITM2A HLA-DRA CUL9 DHRS7B ALKBH7 SH2D1A SYPL1 ADAM8 MGAT1 HLA-DRB1 LEPROTL1 GATA3 AHR HK1 CALCOCO1 SGMS1 MTMR6 XAF1 YIPF4 CTSH CX3CR1 CHEK1
Column: mmc5.xlsx-C_-_24_h_markers_per_cluster-Supplementary_Table_5C_Single-cell_cluster_enriched_genes_for_24_h_stimulation_condition
Caption: of 38,519 single-cell CD4+ T cell transcriptomes revealed 6 distinct clusters (Figures 5A–5C and **Tables S5**)  Table S5. Single-Cell Sequencing Subject-Specific Cell Numbers for 24 h Stimulation Condition, Cluster Enriched Genes for 24 h Stimulation Condition, and Summary Data for All Correlation Analyses Shown in Figure 5, Related to Figures 5 and S5

Paper: PMC7534589
